Source: Rummagene, which extracts columns of genes from supplementary tables. Genes are given as human symbols even where the study used another organism, and not in the table's order.

Genes (5): TFAP2A, MYB, ETV4, LEF1, MYBL2
Column: pone.0122882.s001.xlsx-Sheet1-Here_shows_the_regulatory_interactions_of_TF-gene_network_as_the_source_gene_relulates_target_genes
Caption: genes, 38 of which were up-regulated and 3 were down-regulated in gastric cancer tissues (**S1 Table**)  Summary of the regulatory interactions of TF-gene network.(XLSX)  Click here for additional data file

Genes (41): ITGA2, RAD51, ACHE, NMU, MAD2L1, MYB, COL1A1, PLAU, TK1, CENPF, CLDN2, MMP12, BUB1B, CXCL8, SERPINE1, HMMR, TIMP1, APOE, DSG3, MMP1, CRABP2, SERPINB2, MMP7, CA9, NCAM1, COL11A1, EXO1, LRP8, GJB2, CCNB1, CDKN2A, TOP2A, MMP3, COL1A2, COL5A2, SCNN1G, LOX, ANOS1, F2R, SPP1, KRT17
Column: pone.0122882.s001.xlsx-Sheet1-Unnamed_1

Genes (220): KIF11, SKA3, APLNR, CTNNA3, CXCL5, RRM2, IQGAP3, COL10A1, CEMIP, GRIN2D, LAMC2, CDC25B, ERO1B, BIRC5, RRAS2, SERPINB2, CLEC5A, SLC25A4, ADTRP, CENPO, CXCL1, ZNF385B, KRT6B, SLC2A1, GRIA4, SMIM11, DSC3, NETO2, ACHE, COL1A1, CEACAM6, ONECUT2, HOXB9, MMP1, NEK2, ECT2, RARRES1, SKA1, PDPN, SNAI1, MKI67, PKIB, COL6A3, ADAM12, OVOL1, HOXC13, KRT80, CPA4, EPHA7, WNT5A, PCLAF, CKAP2, CHRNA5, RSPO2, FGFBP1, TNFRSF11B, PLEKHS1, CALHM5, F2RL2, CA2, CD177, NCAPH, LEF1, STRIP2, CD276, SOX21, DIAPH3, TRIP13, CEACAM8, CCDC34, KLK7, MELK, SPP1, DTL, RIMS1, P4HA3, CDH11, CDKN2A, CKAP2L, SLC39A5, CGREF1, BRCA2, HMGB3, CLDN2, FJX1, SLC1A2, KIF23, CDX1, CCNE1, ARHGAP11A, EFNA3, PLAU, TTR, CDT1, MUC17, CLIC6, MMP10, FUT9, COL12A1, COL5A1, CXCL9, NCAM1, KIF20B, CD200, DUOX2, KRT23, TICRR, BGN, MAP7D2, COL3A1, APOBEC2, MMP13, RDH12, CLDN1, IGF2BP3, CTHRC1, ANGPTL3, ATAD2, ZIC5, CDKN3, CLSPN, ITGB8, CCN4, ADORA2B, HOXA10, HOXA11, POGLUT2, SLC26A9, ITGA11, SLC2A12, SRPX2, SH3GL2, ASB5, ANLN, MARVELD3, STIL, GINS1, MSR1, COL5A2, POLR3G, MIER2, CCNA2, FAM111B, FAP, AADAC, DSG3, ABCA12, TIMELESS, CENPF, ADHFE1, PI16, PTPRO, KIF15, CDCA4, ZNF20, TRIM15, SULF2, VSIG1, THBS2, THY1, GZMB, SFRP4, SERPINH1, DNER, CYP2B6, COL1A2, GJB2, TDO2, GCNT4, UGT2B17, SERPINE1, LRRC15, PTPRZ1, PSMD3, SLC26A7, TNFSF4, TTYH3, REG4, ASPN, MAD2L1, SERPINE2, CDCA2, CEACAM5, FBXL13, SPARC, EGFL6, NOX4, IL1A, CAMK2N1, FAM81A, GPR158, BHLHE41, PAQR4, HMCN1, ATAD5, NID2, ATP4B, MYOC, COL11A1, PMEPA1, DUSP19, CNTD1, HOXA13, DKK1, METTL27, ADH7, BHMT, PI15, FERMT1, DEPDC1, RTKN2, GABRA3, ENC1, AQP4, IL17RB, AGMAT, SEMA5A, MTMR11, CIP2A, SLC6A14
Column: pone.0122882.s004.xlsx-Sheet1-Unnamed_1
Caption: TF-miRNA network that regulated the expression of genes in gastric cancer (Fig 3 and **S4 Table**)  The interactions of miRNAs and their regulated genes in TF-gene regulatory network.All regulation was derived from transcriptional regulatory element database (TRED).(XLSX)  Click here for additional data file

Paper: PMC4393113
